Paper: PMC7415040
Source: Rummagene, which extracts columns of genes from supplementary tables. Genes are given as human symbols even where the study used another organism, and not in the table's order.

Column: 13300_2020_Article_833.nxml--Subtype
Caption: together account for about 70% of cases, followed by MODY1, MODY5 and MODY10 (Table **4**)  Genetics and clinical features of selected subtypes of maturity onset diabetes of the youngHFN4AGCKHNF1AHNF1BINSABCC8
Genes (5): GCK HNF1A HNF1B HNF4A INS

Column: 13300_2020_Article_833.nxml--Affected_gene
Genes (5): ABCC8 GCK HNF1A HNF1B INS
